Paper: PMC11908232
Source: Rummagene, which extracts columns of genes from supplementary tables. Genes are given as human symbols even where the study used another organism, and not in the table's order.

Column: NIHPP2025.03.03.641286v1-supplement-1.pdf-8-A_CTSL2
Genes (99): ABCA13, ADCYAP1R1, AGL, ALAS2, ALDH1A2, ANXA8, ATP6V0D2, B4GALT6, BCAT1, BNC1, BTN3A1, C1orf162, CACNA2D1, CBLN2, CCL3L1, CCL3L3, CDH3, CEMIP, CLEC1A, CSRP2, DDIT4, DNASE2, DSP, EIF4EBP1, ELOVL5, ENPP5, EPYC, ERBB3, FGFR2, FMO1, FRZB, GJB2, GLCE, GNG2, GPC3, GPX3, GRIN3A, GYPA, HACD2, HBZ, HEPACAM, HMGA2, HMOX1, INMT, IRX6, ITGAX, ITLN1, LILRB4, LYVE1, MATN4, MESP1, MMD, MMP3, MMP7, MREG, MSLN, MUC16, MUCL1, MYL4, MYO1A, MYRF, NAALAD2, OSGIN2, PCDH7, PF4, PHOSPHO1, PLEKHB1, PPBP, PRX, RAC2, RASGRF1, REEP6, RELN, RSPH10B, S100B, SCN8A, SEMA3C, SEPTIN3, SEPTIN4, SGCD, SLAMF9, SLC1A2, SLC38A3, SLC4A1, SLC6A3, SLC9A5, SMOC1, SPTB, TAFA4, TBX1, THBS4, TMEM144, TRPM2, TSPAN13, UPK1B, WNT5A, WT1, WWC1, ZNF385C
